Gene lists read by software from the paper's tables and supplementary files (Rummagene). Names were converted to human gene symbols, whatever the organism studied; row order is not kept.

Genes (121): AGO3 RICTOR KMT2E KIF3A TANGO2 ORMDL3 BACH1 MAP2K7 LHFPL2 TNNI3 RBM23 AGBL5 TRPS1 HNRNPK CNNM4 IKZF4 PCMTD1 NAV1 DDHD1 PRRC2B RANBP6 DYRK2 HMBOX1 PPFIBP1 CYLD HIVEP2 CREB1 PSD3 CHD5 EIF4G1 BACE2 INTS13 GNE ATP8B4 SUCLA2 ARRB1 TMEM65 TRIP12 TCF4 APP STYX TRMU ZNF623 CA12 ALG14 KLHDC10 PRR3 CABIN1 SMARCA4 NKAP CELF1 ST3GAL2 SLC1A5 PRRC2C VCAM1 CKAP2 PDCD10 LIMA1 RBPJ ANGEL2 CERS6 AKAP6 HIGD1A NUAK1 EPB41L2 IFT88 HMGB3 U2SURP PISD PICALM CEP128 POMGNT1 PLEC DDX55 ABCF1 MCAM NCOA7 TMEM170A JAG1 LRRFIP1 SHOC2 BAZ2A GNA12 ALG9 TIA1 MAP4 CPEB3 FYCO1 GNPTG DEPDC1 IKZF2 STRN ADGRB2 CAB39L ZMIZ2 SETDB1 EMC1 VPS13B NFYB OTUD7B STAG2 TLE3 BUB1B UNC45A ZC3H11A ARRDC3 MBNL1 CD55 QTMAN PIK3CB SOS1 DNMT1 DISP1 MVB12B MBNL2 GNB1 PIP4K2A ELN FGD6 RPS6KA3 MLLT10
Column: pone.0302702.s009.xlsx-miRTarBase_all_DEG-Unnamed_17

Genes (106): CREB1 TRMU ALG14 VCAM1 BCLAF1 ATXN7L3 VDR HBP1 BAZ2A CD55 PDCD10 ERC1 SLC29A1 TANGO2 HNRNPH1 ZNF623 PICALM ARL2BP CADPS2 BUB1B ANGEL2 TMEM170A HNRNPA2B1 CELF1 DGKE RBPJ NKAP FUBP1 METTL21A ENTPD5 MVB12B LUC7L3 RBM23 MBNL1 PIK3R1 CNNM4 JAG1 NFYB CCDC77 ARRDC3 ARHGEF2 SNAP23 HIGD1A STAT5B GNB1 ALG9 LIMA1 IKZF2 MSI2 ZMYND11 MAST4 MLX TRAF7 MAP2K7 FCF1 MAP4 TIAL1 COL14A1 PSD3 CLOCK AKR1D1 KLHDC10 REST GNPTG PGAP1 BGN TPP1 BCAP29 MCAM DDHD1 EMC1 SMUG1 TMEM184B MAP4K4 STYX CBFA2T2 MEF2C PRRC2C PRKACB RANBP6 AGO3 SEC16A DYRK2 KIF3A AMER1 OTUD7B SLC1A5 ARHGEF11 TLE3 TMEM94 MBNL2 ZC3H13 NHLRC3 SHOC2 AGBL5 LHFPL2 CYLD PPFIBP1 AGPAT3 DISP1 PCMTD1 HMBOX1 ABCF1 EMP2 RNF38 ERBIN
Column: pone.0302702.s009.xlsx-miRTarBase_all_DEG-Unnamed_18

Genes (102): QTMAN WRAP73 MAP4 GSN RBPJ KLHDC10 MBNL2 REST AKAP6 TMEM170A BACH1 SLC1A5 FYCO1 CEP128 HNRNPH1 PLEC MLX PDCD10 DEPDC1 CCDC77 ZC3H18 ALG14 NIN UBAP2 LIMA1 AREL1 CCAR1 MCAM MVB12B PYCR1 NKAP PPP3CC NDRG2 ADGB PIK3R1 PISD MBNL1 MAP2K7 CFB CELF1 TMEM161B CERS6 VDR SLC29A1 DYRK2 GNB1 EPS8 MKLN1 RBBP6 GNPTG PNPO HBP1 KIAA1958 TMEM94 CAMTA2 PGAP1 GNE TRMU INTS13 ZBTB20 RNF38 RNF2 PRKAA1 ABCF1 MEMO1 SMARCA4 AGO3 CREB1 STYX SMAD4 ZNF148 DCUN1D3 ZNF623 CD55 RANBP6 CEP19 CHTF18 BAZ2A WWP2 SEC16A IKZF4 EIF4G1 AMER1 SHOC2 APP CHD3 TANGO2 EMP2 ZNF280C SLC39A10 EARS2 KIF3A PPFIBP1 ERC1 PTGES3L ANKRD28 RBM23 POMGNT1 PCBP2 HECTD4 TIMP2 PICALM
Column: pone.0302702.s009.xlsx-miRTarBase_all_DEG-Unnamed_19

Genes (81): DDX55 SHOC2 TMEM184B EPB41L3 METTL21A RABGGTB TRPS1 DST KYAT3 AMER1 RBBP6 TMEM170A MVB12B PPFIBP1 ARHGAP12 ALDH16A1 KMT2E SLC29A1 CDC14A STYX HMGB3 STRN PISD PLEC ATXN7L3 MLLT10 PIP4P1 LHFPL2 VCAM1 ANGEL2 JADE1 ALG14 KIF3A NKAP ZNF148 TRMU RBPJ FMR1 AMPD3 DGCR2 RAB3GAP2 INTS13 NEMP2 DYRK2 U2SURP TMEM161B GNB1 CHD5 BACE2 VASP ALG9 ATP2B4 RANBP6 AGBL5 MAP4 EPS8 TIAL1 MICAL1 SEC16A TMEM65 RBM23 SMARCA4 SMG1 RAP1A CADPS2 MCAM PHF20L1 HMBOX1 GNPTG CPEB3 DEPDC1 NCOA7 PRKAA1 KLHDC10 USP16 CREB1 COL4A2 KMT2A ZC3H11A CELF1 HERC4
Column: pone.0302702.s009.xlsx-miRTarBase_all_DEG-Unnamed_20

Genes (76): CHD5 TMEM170A EIF4G1 VCAM1 PDCD10 MBNL2 RAP1A NCOA7 U2SURP PRKAG1 HNRNPK KLHDC10 TCTA ATP2B4 KHNYN DDX55 CREB1 PPFIBP1 ZNF623 ZNF280C PCM1 AGO3 MLX SMG1 LRP8 RBPJ RANBP6 PRRC2C CEPT1 DMPK SEC16A PLEC GNB1 STAU1 GNA12 HMBOX1 HNRNPH1 SMUG1 CELF1 CKAP2 ARL2BP ZBTB20 ST3GAL2 INTS13 HBP1 RCC2 MAP2K7 KANK1 TRIQK HERC1 PRKAA1 STYX RNF2 PIK3CB KMT2A PANK2 ALG14 PIP4K2A OTUD7B MAP2K3 ZNF862 COL4A2 GNPTG TMEM184B CHST15 ABCF1 TMEM65 GNE BAZ2A SHOC2 SMAD4 RPS6KA3 ZNF711 SCRN3 EMC1 STRN
Column: pone.0302702.s009.xlsx-miRTarBase_all_DEG-Unnamed_21

Genes (67): PPFIBP1 PLEC CPEB3 WDR25 VCAM1 PRRC2C SMG1 PDCD10 SOS1 NHLRC3 RBPJ ZMYM6 DDX55 MSI2 NEK1 ALG14 STRN BAZ2A SLC1A5 EMC1 DEPDC1 MBNL1 PIK3R1 PIK3CB HNRNPK PDE5A ARHGAP12 NIN KHNYN SNAP23 KIF3A KLHDC10 REST MAP4 LRRFIP1 TMEM184B STYX JAG1 KANK1 EPB41L2 BCL6 MLX NKAP PISD TPP1 LHFPL2 TRIP12 ARHGEF11 ATXN7L3 PCBP2 ARRDC3 STAT5B TRPS1 KMT2A MBNL2 AGO3 ALG9 ZNF280C DCUN1D5 LRP8 LIMA1 INTS13 DST ST3GAL2 EIF4G1 RBM23 RANBP6
Column: pone.0302702.s009.xlsx-miRTarBase_all_DEG-Unnamed_22

Genes (62): CYLD CIT BCL6 IKZF4 CHST15 MSI2 HNRNPA2B1 CCDC77 VCAM1 PCBP2 STRN ZNF148 EPB41L3 ZMYM2 PPFIBP1 TMEM184B ADD3 HMGB3 PIP4K2A BAZ2A LUC7L3 AGO3 PCMTD1 SLC39A10 NUP153 DYRK2 COL4A2 PTGES3L SHOC2 TRMU ARHGAP12 PDCD10 BACE2 CBFA2T2 CREB1 HAGH TLE3 KLHDC10 TRERF1 GNPTG LIPA TMEM170A ST3GAL2 AREL1 SLC29A1 VDR CEP250 NKAP KIF3A STYX GNE RNF38 FGD6 PIK3R1 SMAD4 PLEC PRRG1 RBM39 IKZF2 PRKAG1 RANBP6 PIP4P1
Column: pone.0302702.s009.xlsx-miRTarBase_all_DEG-Unnamed_23

Genes (56): CBFA2T2 TRIP12 MAP2K3 EPS8 TMEM184B DMPK IKZF2 DCUN1D5 STRN GRID1 NAV1 HNRNPA2B1 SLC29A1 RANBP6 PCBP2 PPIP5K1 ALG9 HMBOX1 LUC7L3 APP DNMT1 ZBTB20 NHLRC3 PCMTD1 KIF3A EPB41L3 QTMAN PRKACB GNE GNPTG CKAP2 RBPJ PISD CELF1 PIK3R1 PRRC2B SMG1 STYX MORC2 ELN TMEM170A DEDD SEC16A PGAP1 SOS1 AGO3 TIAL1 SLC1A5 NUAK1 CREB1 DEPDC1 PRKAA1 VCAM1 CAMTA2 DST HNRNPK
Column: pone.0302702.s009.xlsx-miRTarBase_all_DEG-Unnamed_24

Genes (49): VCAM1 REST RNF2 CLASP1 IKZF2 SMAD4 ARL2BP CEP19 UNC45A PDCD10 MAP2K3 INTS13 RPS6KA3 SEC16A EMP2 LIMA1 U2SURP RNF38 OTUD7B BACH1 DHX30 EARS2 GNB1 PISD CLOCK SUPT3H BCAP29 FYCO1 GNPTG HIGD1A NIN CADPS2 DCUN1D3 JAG1 NAV1 CEP250 CELF1 RBPJ DMPK PPFIBP1 CNNM4 NKAP WWP2 KIF3A DNMT1 SLC1A5 PRR3 GRID1 ABCF1
Column: pone.0302702.s009.xlsx-miRTarBase_all_DEG-Unnamed_25

Genes (47): DNAJC5 MSI2 SUPT20H HNRNPA2B1 KMT2E DMD PCBP2 SMAD1 OTUD7B SLC29A1 EARS2 ERBIN TMEM170A DCUN1D3 GNB1 HMBOX1 EIF4G1 ABCA5 PTGES3L MLLT10 ALG9 MAP2K7 TLE3 STAU1 PPFIBP1 VCAM1 DCUN1D5 ZMYM6 SAP130 AGO3 DYRK2 CADPS2 HMGB3 DMPK ZBTB6 SLC25A40 STYX HNRNPH1 ABCF1 ZNF84 KIF3A MAP4 ARHGAP12 ZMYM2 NKAP RBPJ ZNF280C
Column: pone.0302702.s009.xlsx-miRTarBase_all_DEG-Unnamed_26

Genes (42): CELF1 RBPJ PDCD10 PRKAG1 LHFPL2 RABGGTB PGAP1 TNIK ZBTB6 CPEB3 MAP2K7 DHX30 NUP153 DYRK2 CYLD MAP4K4 RPS6KA3 IQCC PCBP2 ZNF280C CDH11 TMEM170A SLC1A5 NEK1 ZBTB20 SLC25A40 CIT ZNF76 NKAP AGO3 TMEM161B BAZ2A RAP1A VCAM1 GRID1 DMPK DST ZMYM2 SLC29A1 RGMA PRRC2B RANBP6
Column: pone.0302702.s009.xlsx-miRTarBase_all_DEG-Unnamed_27

Genes (35): NKAP SHOC2 ZBTB20 CPEB3 STYX RICTOR CREB1 TRAF7 RAP1A USP16 PRRC2B SLC29A1 BAZ2A ATXN7L3 MVB12B IKZF2 RBM23 RANBP6 DEPDC1 PRKAA1 ARRDC3 PDCD10 PIP4P1 VCAM1 RCC2 GNB1 CBFA2T2 RNF38 RBPJ TMEM184B MIS12 TRPS1 STAU1 ANGEL2 ZBTB6
Column: pone.0302702.s009.xlsx-miRTarBase_all_DEG-Unnamed_28

Genes (35): PIK3R1 UNC45A AREL1 TLE3 ARRDC3 PDCD10 CEP128 TMEM184B TMEM170A USP16 SMAD4 REST HTT RANBP3 MKLN1 ST3GAL2 MBTD1 KANK1 EARS2 KIFAP3 AGO3 BAZ2A ERC1 GSN APP GNB1 DCUN1D5 LUC7L3 RANBP6 ZNF280C TCF4 DNMT1 STYX ZNF623 CYLD
Column: pone.0302702.s009.xlsx-miRTarBase_all_DEG-Unnamed_29

Genes (29): CLOCK SEC16A STRN STAG2 OTUD7B CELF1 TMEM170A PRRG1 MSI2 STAT5B PLCG1 CHST15 MBTD1 HIGD1A ARHGAP12 TTC1 KMT2A VCAM1 POGLUT1 TCF4 MBNL1 FMR1 SLC22A15 U2SURP PSD3 CADPS2 LRP8 TRPS1 DEDD
Column: pone.0302702.s009.xlsx-miRTarBase_all_DEG-Unnamed_30

Genes (27): SEC16A SLC29A1 ZNF280C HNRNPA2B1 CELF1 SUCLA2 BAZ2A HNRNPH1 EIF4G1 HBP1 PIP4K2A APP FCGRT GNG2 LRP8 MAST4 NHLRC3 HMBOX1 PRKAG1 RCC2 VCAM1 TRIP12 NUP153 KIF3A ATP11B DCUN1D3 ZMYM2
Column: pone.0302702.s009.xlsx-miRTarBase_all_DEG-Unnamed_31

Genes (22): SMG1 ZNF623 PLD1 RNF2 PIP4K2A ZNF280C MSI2 GULP1 TMEM161B CHD5 PCBP2 STYX PIP4P1 PCMTD1 CAMK2G TMEM184B NEK1 RABGGTB DNMT1 HBP1 CIT ANGEL2
Column: pone.0302702.s009.xlsx-miRTarBase_all_DEG-Unnamed_32

Genes (26): CYLD PCMTD1 PRKAA1 AMER1 DMD MBNL2 SMARCA4 CHST15 CREB1 RAP1A STAG2 ORMDL3 TCF3 MSI2 PGAP2 RNF38 EMC1 SHOC2 ANGEL2 SEC16A ARL2BP ABCF1 TRERF1 ZBTB6 LIMA1 TLE3
Column: pone.0302702.s009.xlsx-miRTarBase_all_DEG-Unnamed_33

Genes (23): AKR1D1 EPB41L2 ADD3 MSI2 REST KANK1 TMEM161B MAST4 ZMYND11 BCLAF1 HIGD1A PCBP2 ZC3H11A NIN FYCO1 MBNL1 CPEB3 TMEM184B PHF20L1 PRRC2C ORMDL3 DGCR2 RPS6KA3
Column: pone.0302702.s009.xlsx-miRTarBase_all_DEG-Unnamed_34

Genes (22): EPB41L2 MKLN1 SEC16A HMGB3 PCBP2 DDHD1 RBPJ GNB1 LIMA1 CDC14A KYAT3 HMBOX1 FARP1 APP BCL6 ARHGAP12 AMER1 STX5 ZNF711 MBNL2 FUBP1 NAV1
Column: pone.0302702.s009.xlsx-miRTarBase_all_DEG-Unnamed_35

Genes (22): ERC1 EMC1 CYLD RNF2 FYCO1 MEF2C HNRNPA2B1 MAP2K3 MORC2 ASXL2 CLOCK DDHD1 KLF12 HIGD1A ERBIN AGO3 BCL6 EP400 NPR3 PSD3 FUBP1 KMT2A
Column: pone.0302702.s009.xlsx-miRTarBase_all_DEG-Unnamed_36

Genes (22): WWP1 DEPDC5 KLHDC10 APP LIMA1 MAP2K7 KIAA1958 ZBTB20 KMT2A ERC1 BCLAF1 CA12 HMGB3 ERBIN CKAP2 DDHD1 PIP4P1 HNRNPA2B1 MAP2K3 CAMKK2 COL4A2 CIT
Column: pone.0302702.s009.xlsx-miRTarBase_all_DEG-Unnamed_37

Genes (18): EMC1 APP MAP4 GNB1 PRKAA1 MAP2K3 TRPV2 DDX55 PRRC2C AGO3 ARHGAP12 PIK3R1 CD151 SHOC2 RCC2 TCF3 CIT EPHB2
Column: pone.0302702.s009.xlsx-miRTarBase_all_DEG-Unnamed_38

Genes (17): MAP2K7 KANK1 DDX55 PANK2 DCUN1D5 RPS6KA3 EP400 CDH11 PRRC2C RALB IKZF2 NIN ARHGAP12 ADD3 CKAP2 NHLRC3 RGMA
Column: pone.0302702.s009.xlsx-miRTarBase_all_DEG-Unnamed_39

Genes (17): ARHGEF11 HMGB3 TRPS1 TMEM170A ZNF148 IKZF2 CFAP70 LRRFIP1 AMER1 MEF2C KLHDC10 KMT2A EMC1 MAP4 KHNYN SLC1A5 TCF3
Column: pone.0302702.s009.xlsx-miRTarBase_all_DEG-Unnamed_40

Genes (15): POMGNT1 NIN CEPT1 ZNF711 KLF12 CAMK2G CD55 CD151 CYLD STYX AGO3 NAA16 ARHGEF11 ZNF280C TRAF7
Column: pone.0302702.s009.xlsx-miRTarBase_all_DEG-Unnamed_41

Genes (14): GNA12 RBBP6 CKAP2 MCAM ZBTB6 STYX ATP2B4 TRPS1 DEPDC1 GNB1 AGO3 ARHGEF2 MAP2K3 PRR3
Column: pone.0302702.s009.xlsx-miRTarBase_all_DEG-Unnamed_42

Genes (13): KLHDC10 CKAP2 MCAM POLR1C SMG1 SLC1A5 TCF4 EPB41L3 CELF1 GNA12 LIPA USP16 KIF7
Column: pone.0302702.s009.xlsx-miRTarBase_all_DEG-Unnamed_43

Genes (12): DNMT1 ZNF862 GLIS3 MKLN1 SLC1A5 TIMP2 ANGEL2 TCF4 HTT PDCD10 PLEC MICAL1
Column: pone.0302702.s009.xlsx-miRTarBase_all_DEG-Unnamed_44

Genes (10): PIP4K2A KIF3A FYCO1 FCF1 ATXN7L3 CPEB3 SMAD1 GSN GULP1 SEC16A
Column: pone.0302702.s009.xlsx-miRTarBase_all_DEG-Unnamed_45

Genes (9): PCMTD1 CNNM4 PLEC PIP4K2A TRERF1 OTUD7B JAG1 NHLRC3 FUBP1
Column: pone.0302702.s009.xlsx-miRTarBase_all_DEG-Unnamed_46

Genes (9): KIF3A TCF3 BACH1 THSD4 SENP6 ARB2A AGBL5 PCMTD1 ORMDL3
Column: pone.0302702.s009.xlsx-miRTarBase_all_DEG-Unnamed_47

Genes (7): EPHB2 CHD3 NFYB MLLT10 FARP1 DDHD1 ORMDL3
Column: pone.0302702.s009.xlsx-miRTarBase_all_DEG-Unnamed_48

Genes (8): RICTOR MAP2K7 FYCO1 SNAP23 EIF4G1 CLOCK CABIN1 LHFPL2
Column: pone.0302702.s009.xlsx-miRTarBase_all_DEG-Unnamed_49

Genes (8): ARL2BP DNMT1 ATXN7L3 DDHD1 CIT VPS13B KIAA1958 PICALM
Column: pone.0302702.s009.xlsx-miRTarBase_all_DEG-Unnamed_50

Genes (7): COL4A2 HMGB3 ATP2B4 DST CPEB3 AREL1 CLOCK
Column: pone.0302702.s009.xlsx-miRTarBase_all_DEG-Unnamed_51

Genes (6): STRN CIT OTUD7B ZBTB20 LIMA1 JAG1
Column: pone.0302702.s009.xlsx-miRTarBase_all_DEG-Unnamed_52

Genes (5): CELF1 AMER1 CA12 ALG14 CLOCK
Column: pone.0302702.s009.xlsx-miRTarBase_all_DEG-Unnamed_53

Genes (5): ZNF280C MSI2 SMG1 CDH11 HNRNPA2B1
Column: pone.0302702.s009.xlsx-miRTarBase_all_DEG-Unnamed_54

Genes (154): HIGD1A SLC39A10 KIF7 NFYB TMEM65 CBFA2T2 SOS1 STYX ZNF148 QTMAN PIK3R1 BICC1 ALG14 GIGYF2 CLOCK NKAP RGMA ARHGEF6 STRN NUAK1 METTL21A RPS6KA3 TMEM94 FCF1 PLCG1 VPS13B VDR CHST15 NCK1 FGD6 APP TCF3 MAP4 NAP1L4 DGKE CLASP1 MEMO1 PCBP2 CDC14A MBTD1 STAG2 STAU2 TRERF1 ARHGAP12 KMT2E PYCR1 MAP2K3 MIS12 CELF1 PPFIBP1 IKZF2 AGBL5 PHF20L1 NHLRC3 UFD1 NPR3 HBP1 NAV1 SVIL CD151 MORC2 GULP1 RALB ZNF81 PSD3 PPP3CC RCC2 MVB12B CEP19 ORMDL3 RBBP6 POMGNT1 PIP4P1 SNAP23 CCDC77 MBNL2 FUBP1 GNE SLC23A2 KLHDC10 PDE1A PRKAG1 DCUN1D5 SHOC2 PRKAA1 TPP1 EP400 ZBTB6 ZMYND11 GNB1 GNA12 PTPN12 ARHGAP5 PRRC2B LIPA ADGRB2 MDFIC TTC1 NEMP2 GLT8D2 DDX55 NEK1 ZMIZ2 ALG9 MSI2 DNMT3A KIF3A HIVEP2 MEF2C HAGH MLLT10 WRAP73 NUP153 FYCO1 CEP63 SENP6 BAZ2A MKLN1 TANGO2 EMC1 KLF12 SMAD4 PIP4K2A EPS8 CREB1 CAMTA2 HNRNPA2B1 CAMK2G AP4B1 CABIN1 HERC1 CA12 ZC3H18 RBM23 ABCC9 DST MAP2K7 PTPRF ATXN7L3 GSN HMBOX1 SLC29A1 KANK1 SYT12 ZC3H11A FMR1 CASP8AP2 THSD4 TIA1 ABCF1 TCF4 ARRDC3 ZBTB20 GRID1
Column: pone.0302702.s009.xlsx-miRTarBase_downreg_DEG-Unnamed_5

Genes (156): MVB12B GULP1 GIGYF2 NEMP2 BAZ2A METTL21A CA12 EMC1 GNB1 DDX55 ATXN7L3 ZMYND11 ORMDL3 EPS8 MSI2 TMEM94 PRKAG1 RPS6KA3 CHST15 PIK3R1 NUAK1 PIK3CB ABCC9 PIP4P1 MBTD1 IKZF2 PPP3CC UFD1 NUP153 NFYB TMEM161B TRIP12 RBBP6 FCF1 ZNF81 BGN PPFIBP1 QTMAN DNMT3A SLC39A10 INTS13 KANK1 NCOA7 STYX ARHGAP12 PSD3 DCUN1D5 SOS1 STAG2 CBFA2T2 TCF3 WWP1 MEF2C MORC2 CEP63 PTPN12 SUPT20H APP ARHGAP5 DGKE TIA1 NPR3 ARHGEF6 ADGRB2 SENP6 TANGO2 ZC3H18 FGD6 RCC2 MDFIC VDR ABCF1 HIVEP2 ZC3H11A EIF4G1 DST CEP128 GRID1 MAP2K3 MKLN1 NKAP CAMTA2 VPS13B MLLT10 SMAD4 SHOC2 PLCG1 ZBTB6 KLF12 HMBOX1 CACNA1G SNAP23 NHLRC3 CLOCK FYCO1 PYCR1 TMEM65 MAP2K7 SCRN3 AGBL5 HAGH ZNF148 MAP4 SLC29A1 CD151 KIF3A CREB1 ATP8B4 LIPA DHX30 GSN DCLRE1A NCK1 NAP1L4 CAMK2G TCF4 STRN GNE CELF1 RBM23 HNRNPA2B1 THSD4 NUB1 HERC4 ALG14 ZZZ3 PRRC2B FMR1 KLHDC10 PIP4K2A CABIN1 SYT12 CASP8AP2 HIGD1A TPP1 KIFAP3 PRKAA1 POMGNT1 MEMO1 PTPRF CLASP1 CEP19 HBP1 PCBP2 BICC1 FUBP1 ALG9 GNA12 RGMA ZMIZ2 PHF20L1 GNPTG ZBTB20 NAV1 MBNL2 CCDC77
Column: pone.0302702.s009.xlsx-miRTarBase_downreg_DEG-Unnamed_6

Genes (141): CEP250 QTMAN ALG14 ZNF148 GNA12 PIK3CB PTPRF GIGYF2 FMR1 ATXN7L3 AP4B1 PYCR1 GNPTG DHX30 KIF3A PIK3R1 ZC3H18 RBM23 PHF20L1 ABCF1 NCOA7 ZMYND11 PTPN12 EPS8 GNB1 DDX55 NFYB CAMK2G THSD4 ORMDL3 CREB1 ALG9 STRN TMEM65 HMBOX1 PPFIBP1 PLCG1 NKAP GSN MVB12B PRRG1 PSD3 CBFA2T2 TMEM161B SMAD4 CLASP1 GNE DCUN1D4 DST HNRNPA2B1 SNAP23 ARHGAP5 UFD1 HIGD1A TCF3 SAP30BP MEF2C TMEM94 ZNF81 LIPA MSI2 ARHGAP12 PIP4P1 PRKAA1 RCC2 CEP128 BAZ2A ABCC9 MAP2K3 CEP19 ZBTB6 MBNL2 KLF12 ZMIZ2 TPP1 HBP1 NUP153 GRID1 NAV1 CA12 HERC1 ZC3H11A MLLT10 EIF4G1 EP400 PRRC2B TRIP12 MIS12 RPS6KA3 MDFIC CHST15 CAGE1 SHOC2 MKLN1 NHLRC3 FYCO1 CELF1 DCUN1D5 SLC39A10 NEMP2 SVIL FGD6 STYX MAP4 VDR CLOCK NAP1L4 DGKE SOS1 KLHDC10 METTL21A GULP1 SLC29A1 MBTD1 EMC1 ATP8B4 FCF1 PIP4K2A INTS13 CCDC77 ARHGEF6 APP ZBTB20 PDE1A ARRDC3 PCBP2 HIVEP2 RBBP6 PRKAG1 FUBP1 ADGRB2 DNMT3A IKZF2 AGBL5 TANGO2 MORC2 CAMTA2 MAP2K7 BGN BICC1 POMGNT1
Column: pone.0302702.s009.xlsx-miRTarBase_downreg_DEG-Unnamed_7

Genes (129): FGD6 ZNF81 TRIP12 ZC3H18 ZMYND11 MAP4 KANK1 QTMAN CEP19 PSD3 TPP1 ALG9 KLHDC10 SNAP23 TCF4 NPR3 NEK1 PIK3CB CD151 SHOC2 EMC1 NCOA7 NKAP KIF3A HIVEP2 BAZ2A MKLN1 HBP1 GRID1 TRERF1 GSN ARRDC3 HNRNPA2B1 POMGNT1 GNE CABIN1 RALB DNMT3A ABCF1 ATXN7L3 FYCO1 ARHGAP12 CBFA2T2 UFD1 ZBTB20 NHLRC3 FCF1 CCDC77 CLASP1 PLCG1 NAV1 DCUN1D4 PIK3R1 SVIL MSI2 AGBL5 PIP4P1 INTS13 ALG14 CAMK2G CAMTA2 PRKAA1 BICC1 TNNI3 CARMIL1 GNA12 MEF2C PTPN12 PIP4K2A SOS1 CHST15 RCC2 GNB1 PRKAG1 MVB12B RBBP6 SLC39A10 LIPA ZMIZ2 VDR RBM23 EARS2 EP400 MLLT10 FUBP1 MAP2K3 CREB1 MEMO1 TCF3 GIGYF2 CLOCK DST RPS6KA3 PRRC2B ADGRB2 STAG2 TMEM94 DCUN1D5 STYX DGKE TANGO2 PLAGL1 CDC14A NAP1L4 PPFIBP1 ABCC9 PYCR1 TMEM161B STRN TMEM65 PDE1A GULP1 METTL21A MBNL2 SMAD4 PTPRF PCBP2 ZNF148 CELF1 ORMDL3 ZBTB6 IKZF2 EPS8 EIF4G1 APP HMBOX1 MAP2K7 HERC1 PCM1
Column: pone.0302702.s009.xlsx-miRTarBase_downreg_DEG-Unnamed_8

Genes (119): HNRNPA2B1 MBTD1 CAMTA2 CEP128 CD151 PRKAA1 EIF4G1 KLHDC10 MKLN1 CA12 PLCG1 NFYB MAP4 MVB12B CABIN1 ALG14 CREB1 STRN ZMYND11 CBFA2T2 NUP153 MEF2C DDX55 ZBTB20 GRID1 PDE1A ZC3H11A PCBP2 TRERF1 ALG9 NCK1 PSD3 DEPDC5 AGBL5 ABCC9 STAG2 MLLT10 GNB1 MBNL2 SHOC2 APP INTS13 MSI2 RPS6KA3 PRRC2B ARRDC3 BAZ2A TRIP12 CHST15 HIVEP2 CAMK2G GNPTG FUBP1 CELF1 ARHGAP12 TCF4 HMBOX1 DGKE THSD4 FYCO1 PHF20L1 EPS8 CCDC77 TMEM65 METTL21A SVIL TCTA CLOCK SMAD4 POMGNT1 DHX30 MEMO1 PRKAG1 NKAP STYX PPFIBP1 ZNF148 FGD6 PIK3R1 PIP4P1 EP400 MAP2K7 RBBP6 ZC3H18 CALCRL HBP1 GNA12 KANK1 RBM23 ZMIZ2 DNMT3A SNAP23 HERC1 VDR QTMAN PTPRF LIPA SLC39A10 KIF3A UFD1 GNE MORC2 ZZZ3 TTC1 CEP19 PCM1 TANGO2 DCUN1D5 EMC1 NAP1L4 NAV1 ATXN7L3 RCC2 NCOA7 PYCR1 ABCF1 SOS1 ORMDL3 CLASP1
Column: pone.0302702.s009.xlsx-miRTarBase_downreg_DEG-Unnamed_9

Genes (94): PTPN12 TIA1 RPS6KA3 PDE1A FYCO1 QTMAN SAP30BP STRN LIPA DCUN1D5 PHF20L1 TPP1 DDX55 MBNL2 CREB1 ORMDL3 EMC1 HIVEP2 ATXN7L3 EPS8 PSD3 EARS2 PRRC2B SMAD4 SLC39A10 TCF3 CLOCK MEF2C PTPRF GRID1 MAP2K7 NFYB HNRNPA2B1 ALG14 ARHGAP12 NKAP MKLN1 AGBL5 PLCG1 YPEL5 NHLRC3 TCF4 PIK3CB ARRDC3 CBFA2T2 POMGNT1 CELF1 GNB1 STAG2 TRIP12 NAV1 UFD1 PIK3R1 METTL21A PPFIBP1 HMBOX1 HBP1 INTS13 SNAP23 GNPTG BAZ2A STYX ADGRB2 RBM23 CEP128 PRKAA1 ALG9 KIF3A NCOA7 DGKE MSI2 SHOC2 ABCF1 GNA12 GULP1 TMEM65 ARHGAP5 CLASP1 APP ZMYND11 SOS1 HERC4 NCK1 GNE MAP4 ZZZ3 RCC2 CCDC77 EIF4G1 ZC3H11A KLHDC10 CHST15 ZNF148 PCBP2
Column: pone.0302702.s009.xlsx-miRTarBase_downreg_DEG-Unnamed_10

Genes (90): PRKAG1 SHOC2 ATP8B4 STYX APP HIVEP2 BICC1 HNRNPA2B1 CELF1 KIF3A NUB1 SNAP23 BGN RBBP6 HMBOX1 WDR25 TMEM65 NKAP ARHGAP12 LIPA STRN FCF1 CLOCK PLD1 PSD3 ZBTB20 PIP4K2A IKZF2 ARRDC3 MLLT10 MEMO1 GNA12 SLC29A1 MAP2K3 GNB1 NHLRC3 GULP1 MBNL2 PPFIBP1 ZMIZ2 GNE ALG14 FYCO1 NAP1L4 PCBP2 MAP2K7 TMEM94 FGD6 EARS2 SMAD4 ORMDL3 RBM23 GNPTG KLHDC10 CCDC77 VPS13B TANGO2 THSD4 RPS6KA3 AGBL5 HBP1 NAV1 NEK1 PTPRF CREB1 DDX55 KMT2E EMC1 ABCF1 MKLN1 MAP4 RCC2 TRIP12 ALG9 POMGNT1 PRRC2B PLCG1 MBTD1 ZNF148 NCOA7 BAZ2A CAMTA2 CAMK2G EIF4G1 CA12 MSI2 GSN PIK3CB DCUN1D5 VDR
Column: pone.0302702.s009.xlsx-miRTarBase_downreg_DEG-Unnamed_11

Genes (79): CAMTA2 MVB12B RCC2 ZBTB20 APP MKLN1 PRRC2B KMT2E NEMP2 ALG9 MORC2 PCBP2 GNPTG HNRNPA2B1 PTPRF SOS1 FUBP1 CA12 INTS13 MICAL1 SHOC2 CHST15 ZNF148 NKAP DCUN1D4 STYX EIF4G1 GNE CREB1 MSI2 IKZF2 TANGO2 EARS2 ATXN7L3 CAMK2G CELF1 PYCR1 KLHDC10 WRAP73 MAP2K7 GNB1 ARHGAP12 ARHGAP5 TPP1 SLC39A10 PSD3 HIGD1A MBNL2 AGBL5 FGD6 TMEM65 ABCF1 HMBOX1 NUAK1 STRN ZMIZ2 EMC1 NHLRC3 PRKAG1 LIPA CLOCK QTMAN BAZ2A KIF3A RBM23 HERC1 DST PPFIBP1 MLLT10 SMAD4 PIK3R1 EPS8 DGKE FYCO1 NFYB TCF4 METTL21A CBFA2T2 MAP4
Column: pone.0302702.s009.xlsx-miRTarBase_downreg_DEG-Unnamed_12

Genes (67): GNPTG KIF3A NCOA7 ZNF862 ARHGAP12 ARRDC3 MAP4 EIF4G1 HBP1 CELF1 ATXN7L3 NAV1 ZMYND11 EMC1 MAP2K7 SLC29A1 NUAK1 KMT2E SUPT20H INTS13 SMAD4 KLF12 MSI2 ALG14 RCC2 ALG9 STRN DCUN1D4 DDX55 SHOC2 TCTA PPFIBP1 EPS8 KIFAP3 APP FYCO1 CEP19 CAMK2G CDC14A STYX PRRC2B EARS2 GNB1 KLHDC10 ZC3H11A GNE SOS1 PCBP2 CBFA2T2 HIGD1A IKZF2 CHST15 METTL21A DGKE NKAP RBM23 PPP3CC ZNF148 HMBOX1 PRKAG1 DST THSD4 STAG2 POMGNT1 GRID1 PIK3CB MLLT10
Column: pone.0302702.s009.xlsx-miRTarBase_downreg_DEG-Unnamed_13

Genes (52): ARHGAP12 NKAP CEP19 ARRDC3 CELF1 MAP2K7 VDR IKZF2 EMC1 ZC3H18 GNPTG GRID1 FMR1 ABCF1 PPFIBP1 ABCA5 WDR25 ALG14 MBNL2 FYCO1 ATXN7L3 CCDC77 PIP4K2A SHOC2 KIF3A CREB1 PCM1 TMEM161B PRKAA1 GNE HBP1 MAP4 NUP153 FCF1 SLC29A1 ZBTB6 INTS13 GNB1 DCUN1D5 RPS6KA3 RBM23 PCBP2 BAZ2A ALG9 HIGD1A DST KLHDC10 TRERF1 EIF4G1 STYX STRN RBBP6
Column: pone.0302702.s009.xlsx-miRTarBase_downreg_DEG-Unnamed_14

Genes (47): DCUN1D5 PPFIBP1 TRIP12 KIF3A QTMAN ARRDC3 CEP250 TCF4 HAGH VDR CELF1 SHOC2 MAP2K3 GNPTG TMEM65 SCRN3 PIP4P1 PRRC2B ZBTB6 CREB1 APP TPP1 CBFA2T2 PIK3R1 MSI2 TMEM161B SMAD4 STRN TNIK ZBTB20 STYX PCBP2 ARHGAP12 PLD1 GNB1 PRKAA1 GNE ALG14 EARS2 KLHDC10 SLC29A1 STX5 ALG9 ATXN7L3 IKZF2 ABCF1 RBM23
Column: pone.0302702.s009.xlsx-miRTarBase_downreg_DEG-Unnamed_15

Genes (43): MAP4 SHOC2 GNA12 GNB1 ZC3H11A EPS8 PIP4K2A CEP250 GRID1 GNPTG PRKAA1 DCUN1D5 SMAD4 CLOCK CELF1 STRN PPFIBP1 HIGD1A NKAP RBBP6 KANK1 KIF3A INTS13 PRKAG1 ARRDC3 TCF4 MBTD1 LIPA PIK3R1 GNE CREB1 KMT2E DHX30 STYX STAG2 MSI2 NUP153 ZBTB20 TMEM161B NAV1 CEP128 PRRG1 ABCF1
Column: pone.0302702.s009.xlsx-miRTarBase_downreg_DEG-Unnamed_16

Genes (37): EIF4G1 ALG9 HMBOX1 PIP4K2A ARHGAP12 PHF20L1 RGMA SLC29A1 ZNF148 PRKAA1 SLC22A15 DST PRRC2B MSI2 GULP1 CLOCK BAZ2A STYX SOS1 PPFIBP1 CELF1 NHLRC3 SHOC2 ORMDL3 CAMTA2 MORC2 NKAP KIF3A HNRNPA2B1 MIS12 KANK1 ABCF1 GRID1 PIP4P1 CAMK2G CBFA2T2 CLASP1
Column: pone.0302702.s009.xlsx-miRTarBase_downreg_DEG-Unnamed_17

Genes (36): MBTD1 DHX30 ARHGAP12 TCF4 WWP1 MVB12B MSI2 BAZ2A PCBP2 NKAP CBFA2T2 SHOC2 ZMYND11 ARRDC3 RBM23 ABCF1 STYX DST EIF4G1 MBNL2 MAP2K3 HNRNPA2B1 TMEM161B GNPTG HIGD1A ZBTB20 MKLN1 ZBTB6 MAP2K7 ORMDL3 HBP1 FYCO1 KIF3A PRKAA1 DCUN1D5 KANK1
Column: pone.0302702.s009.xlsx-miRTarBase_downreg_DEG-Unnamed_18

Genes (25): MKLN1 CHST15 CREB1 PRKAA1 APP FYCO1 MAP2K7 TCF4 PCBP2 ARHGAP12 HNRNPA2B1 GULP1 STYX ALG14 SLC29A1 RCC2 MAP2K3 CDC14A ZC3H11A GSN GNB1 CLOCK PLCG1 KIF3A POGLUT1
Column: pone.0302702.s009.xlsx-miRTarBase_downreg_DEG-Unnamed_19

Genes (24): RCC2 EIF4G1 KANK1 KIF3A TMEM161B PRRG1 TRIP12 NUP153 PSD3 BAZ2A CLOCK NPR3 EARS2 FUBP1 CREB1 NEK1 NKAP KLF12 PIK3CB MAP2K3 PIP4K2A DDX55 MSI2 HNRNPA2B1
Column: pone.0302702.s009.xlsx-miRTarBase_downreg_DEG-Unnamed_20

Genes (21): MAP4 CHST15 MAP2K7 PRKAA1 ORMDL3 TTC1 ZBTB6 ARHGAP12 DEPDC5 GNB1 STYX NKAP IKZF2 DCUN1D5 PCBP2 FUBP1 TMEM161B FYCO1 KLHDC10 PIP4P1 HMBOX1
Column: pone.0302702.s009.xlsx-miRTarBase_downreg_DEG-Unnamed_21

Genes (16): HNRNPA2B1 APP KANK1 MBNL2 STYX MEF2C EMC1 TCF3 EP400 CLOCK GNA12 SHOC2 RALB FYCO1 MAP2K3 TRERF1
Column: pone.0302702.s009.xlsx-miRTarBase_downreg_DEG-Unnamed_22

Genes (15): FYCO1 IKZF2 PIP4P1 CA12 FUBP1 MEF2C EMC1 HIGD1A KANK1 HNRNPA2B1 ARHGAP12 KLHDC10 DDX55 RPS6KA3 ZBTB6
Column: pone.0302702.s009.xlsx-miRTarBase_downreg_DEG-Unnamed_23

Genes (15): STYX POMGNT1 TCF4 CFAP70 MAP2K3 FUBP1 HNRNPA2B1 ZBTB6 APP CD151 RGMA GNB1 KIF3A TCF3 EMC1
Column: pone.0302702.s009.xlsx-miRTarBase_downreg_DEG-Unnamed_24

Genes (13): LIPA EIF4G1 GNA12 IKZF2 NHLRC3 PIP4P1 PIP4K2A TCF3 TCF4 CELF1 KLHDC10 RPS6KA3 RBBP6
Column: pone.0302702.s009.xlsx-miRTarBase_downreg_DEG-Unnamed_25

Genes (10): ORMDL3 TCF3 STYX ZNF862 PIP4K2A NHLRC3 KIF7 MAP4 MAP2K3 GULP1
Column: pone.0302702.s009.xlsx-miRTarBase_downreg_DEG-Unnamed_26

Genes (8): RPS6KA3 CAMK2G ORMDL3 MLLT10 CLOCK MICAL1 AGBL5 GSN
Column: pone.0302702.s009.xlsx-miRTarBase_downreg_DEG-Unnamed_27

Genes (7): TRERF1 MAP2K7 POLR1C FCF1 FYCO1 MAP2K3 NFYB
Column: pone.0302702.s009.xlsx-miRTarBase_downreg_DEG-Unnamed_28

Genes (5): ATXN7L3 TCF3 ALG14 CLOCK THSD4
Column: pone.0302702.s009.xlsx-miRTarBase_downreg_DEG-Unnamed_29

Genes (5): CABIN1 NKAP CELF1 CLOCK VPS13B
Column: pone.0302702.s009.xlsx-miRTarBase_downreg_DEG-Unnamed_31

Paper: PMC11661651 (part 4 of 4)
